Source: Rummagene, which extracts columns of genes from supplementary tables. Genes are given as human symbols even where the study used another organism, and not in the table's order.

Genes (938): TUBB2B CLTB IL24 FABP5 NDUFB1 HLA-C DSG2 ISYNA1 USB1 SLCO2A1 NPC2 DAPK3 SMAGP PLK2 KCNK12 MYADM DNPH1 LARP6 CRABP2 MAGED2 UBE2E3 PPP1R14B OSBPL5 C12orf75 RPL7A HNRNPA1 GRPEL1 BOK GUCY1A1 PODXL GPRC5A TFAP2B RAB3B CDH13 GAS6 CCNG2 CA3 AMOTL2 CRMP1 GPR143 CA8 PDZRN3 HLA-A LIMD2 LIMCH1 FTH1 ALDH6A1 ODC1 RAB13 PLA2G2A MIMS2 NAV1 TMEM219 KLF8 HACD1 PLGRKT IFRD2 FAS ELOVL6 GATA3 GABRP CTSL SPOPL ITGA6 FRAS1 EBNA1BP2 RAB5IF PFKFB3 RFTN1 TWF2 SMTNL2 EZR PHLDB2 SLC25A1 ITGB1 CXADR BMP4 TNC RGS10 SOX9 EIF5A PLPP2 BNC1 CST6 NIBAN1 OXGR1 C19orf33 TNS4 TMEM40 CPZ PRORP SYNGR2 NNMT GLRX3 DUSP4 PSMD2 VSTM1 UBTD1 TNF NHERF1 ANKRD1 ZFYVE21 OCIAD2 GLIPR1 AUP1 THEM4 GNG12 FGFBP1 NEDD4L ETS1 XAGE2 MAP1LC3B PUS1 RPS27 CD47 SLC39A6 CAV2 VPS35 STX18 LINGO1 ZFP36L2 HS3ST1 TPRA1 COBLL1 PLAUR MORC4 CPE BAZ1A SRI ARHGDIB IDI1 RAP1B RPS4X ARPC5L SPP1 TLE4 STMN2 AP1S2 NTMT1 ART4 ETV4 MVD MSMO1 SLMAP ACTN4 ZBED2 HBEGF MAP7D1 HYI NECAP2 KLHL4 YBX3 TM7SF2 CDC37 VGLL3 CDH2 ANXA5 NRP1 IGFBP3 ACTB TNIP1 NUDT15 CD274 HDAC9 VGLL1 NSUN7 FOSL1 MXRA8 MAP2K1 MSN EMP1 MBNL2 MYLK PTPN14 CENPV VTCN1 COTL1 CTTNBP2 EMILIN2 LRRFIP1 MYL7 CCN2 TCEAL9 PCYT2 CBLB NECTIN1 LEPROT CADM1 RMI2 SOX15 LAMA5 ITGA3 KLK8 LRRN4 PIR PRTG EPSTI1 MYL12A RPL22L1 FADS3 ID3 SLC39A10 MYL11 SLC2A3 GUCA1A RAC2 FRMD6 CITED2 HAND1 TMSB4X TSPAN14 CA12 UBASH3B TINAGL1 WBP1 CLMB GAL ITGA2 WDR1 LRRC59 CDC50A DKK3 ALKBH7 DDX1 CCN1 EVA1B LTB TCF7L2 VARS2 FJX1 RGS20 HMOX2 TCEAL7 PSME3 HMGN2 PLAAT3 CDH8 CCDC86 PDLIM4 VWA1 RBPMS DDX21 SLC43A3 ARLN KIF1C MINDY2 UBE2J1 ERO1A OLFML1 LITAF LGALS3 CTSB PNP LAYN SEMA5A PRPS1 AHNAK MMP9 MT1H DDB1 FREM2 CSNK1A1 OSBPL9 SAT1 PDE3A FLNB IRS1 ADAM10 MYC FGF1 CSF2RA ELK3 FAR2 CKB EMP3 GNG4 CREB5 SLC20A1 KANK4 TMEM120A TGFB1I1 MAP1A GADD45G MYOF ITGA5 PHGDH ISG15 ALKAL1 CFLAR PPME1 GLRX2 RDH10 DIO3 THSD7A IGFBPL1 IGSF3 LPCAT2 ADAMTS18 VGF TMOD3 RPS3 JDP2 TNFRSF12A MAX CAB39 SAR1B RGS3 KATNBL1 RAB20 COL4A1 ANK3 EHD1 MICAL2 ATP6V0E2 HMGA1 MSX2 NID2 TBC1D1 TSTD1 DBNDD1 EMP2 TRIM47 DCTPP1 GARIN1B CLDN7 TOMM40 KDM6B MT1E ANKS1A PXDN SLC20A2 CCDC85B TAP1 PLD3 MRPS12 LOXL1 RHOB F2RL1 AXL BAG1 MAN1A2 OXTR TANC1 PROM1 P2RY6 IL11 IER3 GNG11 FLOT1 ATP5MC2 DRAP1 PDGFRB IDS CCDC50 THY1 SELENOW NTRK2 INHBA ZNF362 CAPN6 SPOCD1 TADA3 TSPAN15 SPAG9 PSMD11 ETV5 PUDP NID1 DACT1 ITPRID2 IGFBP6 SLC16A3 TSPO ALDH1B1 BEX3 SPSB4 FN1 ZFP36 RGS16 TLN2 WWC3 SLC40A1 CYB5R2 S100A3 MTFP1 SLC25A37 MSX1 TES VOPP1 C1orf21 MPZL1 SEMA6D COL5A2 KISS1 HMGCR PLEKHO1 MDK SEC14L1 SLC7A7 PCDH19 ADAM15 TTN BACE2 SLC16A9 LRRN1 PTN AKAP12 SMYD1 CDC42EP1 ZNF503 FST AHCYL1 ITGB1BP1 STON2 ID1 ABCA7 COL1A2 TXNRD2 PEA15 CCKBR MTSS2 SMS MTUS2 RPUSD1 TMTC2 SLC29A1 IQCJ-SCHIP1 LIFR IQGAP2 AMOT CEBPD TFPI SHC1 PMP22 PRXL2A EPAS1 SLC66A3 BTBD3 SYNE3 JPT1 COL4A2 GUCY1B1 ADAMTS9 RPS18 HMGCS1 SLC7A4 TMEM109 STS TPM2 WDR86 DCAKD FXYD5 IFFO2 RBM47 KRT7 RBP2 LMNB1 RPS3A MAP2K3 AKR1B1 PRRG4 CD74 LRRC32 RESF1 CLDN4 C1QBP DOCK9 TRANK1 ZBED11 ATP6V1D NET1 SPNS2 SLC4A7 GMFB LPCAT1 SESN3 LUM NOLC1 ATAD3B UPP1 IGDCC3 PTGS2 GREB1L CDH3 POU2F2 SBDS TEAD1 EIF3L EDNRB TAF10 SLC18A3 NGF ACSS2 C5 ITGAV EPB41L3 BIRC2 KRT16 DTNA EPHA4 MT1F FBLN1 TMEM256 EPHA2 BMP7 FOXO4 CA2 FSHR SLC25A23 C6orf132 ACTA2 EEF1A1 EDN1 DDT WASF1 PLEKHG4B CD44 RPL3 NFKBIZ PFDN1 MYO10 HERC1 MFSD12 SERPINE2 NES TRIM25 IL32 INPP1 SATB1 TACSTD2 EFNB2 RELB NFKBIA PFDN2 RAP2B DNAJC1 ZNF704 AP2M1 INAFM1 CERCAM MGLL HMGB2 PRR15 SYDE2 EHBP1 ARHGAP28 LPP MAFF PTP4A2 HAPLN1 DNAJC15 PRSS8 SV2A LMCD1 ACER3 ACTC1 ABCC4 CTNNB1 IL1R1 GYG1 BTBD10 TRAPPC6A TMEM171 PHF19 PPP1R14A DNAJB6 UGCG WNT7A FLI1 B2M WNT6 NEDD1 GNAQ FIGNL2 ISG20L2 PLAU CTPS1 ETHE1 DHTKD1 NIPAL4 SBSPON CLIC4 SMAD3 HSPG2 BAG2 CDC42EP2 COL12A1 RUNX1T1 SGK1 MARCKSL1 BMAL2 LSM4 GNAS CXCL1 GPR162 DCXR CLDN15 LY6E SACS PHLDA2 TBCA CDKN1A EIF2AK4 FKBP1A CLMP EXPH5 TENM2 PICALM LGALS1 ARHGAP18 BCAR3 ELMO1 ARHGAP5 PFKP PSTPIP2 DYNLL2 THRB TAPBP FOXO1 S100A4 MEAK7 MRTO4 TRIM16 MARCKS SMURF2 BMAL1 SP140L MAP1B CDH5 DIAPH2 NNT TFPI2 ARPC2 TBL1X PARD6B GYG2 PAPSS2 ZNF397 CCND1 TMCC3 SH3BGRL3 ACTR3 SSBP2 NPPB DDA1 MEIS1 GYPC DLC1 DCN SLC38A1 CTSV CAV1 TAGLN2 SYNJ2 GALNT6 FLVCR1 PYGL PHACTR2 SEMA6A GSTM4 VASP LYPD6B NRP2 DDAH1 PHYH FOS PLPP3 ARL4C KIF1A SLC25A4 TMEM54 CASQ2 ATAD3A FLNC PAPPA2 ACTA1 USP25 PA2G4 LIPG TXNRD1 GALNT14 MID1IP1 CTSC LHFPL6 COLEC12 TSPAN2 ST3GAL1 TMEM14A CALU ITGB5 SLC44A2 PBX1 MIF4GD COL1A1 IFNGR1 BHLHE40 GOT2 NOP16 NDNF VCL SPHK1 LRRCC1 SHISA9 SEPTIN9 PAQR8 AIF1L AMOTL1 MYH9 PPIF CLSTN2 EGR1 LRRC8A RHOBTB3 RHOU THOC6 IGFBP5 L1CAM APLP2 ADGRL4 CCND2 PDLIM5 CD9 ATP2B1 TRIM55 MYH10 BCAM CCN4 FHL3 PLK3 TGFA TACC1 WDSUB1 NCF1 KCNQ5 TIMM17A PPDPF CAP1 TP53BP2 SMIM19 SKP2 MCAM RIMS2 PRKAG2 SERTAD4 HOXB2 ENC1 TCF4 PKP2 CDCP1 DOK4 PLXDC2 TAGLN RAB17 GLIPR2 ALDOA KRT17 BOP1 ACTN1 TNFRSF21 TMEM97 PPFIBP2 CDKN1C DSE KATNB1 TMEM106C SERPINE1 TNNT2 GJB3 ADRM1 NRIP1 HSD3B1 CCDC3 GLB1 DUSP1 CAVIN1 PTDSS1 FZD2 DPYSL3 NRBF2 CDC42EP3 LRP2 ARHGAP29 DCAF6 HCFC1R1 WLS PCSK7 FAM107B TGFB2 RRP1B ENTPD4 SLC44A1 LIMA1 KDM4B FBLIM1 PKM CDK17 ZFP36L1 TUBB2A ERG28 FUT8 TUBB3 PRDM5 BST1 APOE MAP1LC3C LBH BEX4 EIF6 PRDX5 PATJ ANKRD6 SVEP1 WFDC2 LAMC2 FBXO17 FYN FSCN1 PGRMC2 SSR3 ARL3 EIF3E TIMP3 SH3BP5 KCNMA1 PPP1R18 PLP2 C1QTNF6 TPM1 ABCG2 ANXA1 IMPDH1 EIF5 NSG1 STOM MYBL2 PLIN2 GNAI2 MCFD2 TENM4 FGFR2 SLC25A6 NFE2L3 RALB BUD23 MBP DYSF HPCAL1 ABCA1 SERPINB7 GPR87 S100A16 EGLN3 SLIT3 CMTR2 HDIP1 KLF7 NOL7 RPS15A LIMS1 S100A14 TUBA1C BBLN CLIC1 RAD21 DUSP5 ERGIC1 CGNL1 TAC1 RPL10A ALOX5AP DAG1 AADACL3 THBS1 ERVH48-1 LOXL2 EIF4B KCNG1 CXCL16 CACNA1C SRC LYPD6 POLR1G COXFA4L3 RNF24 TICAM1 HLA-B MEST BLVRB KCTD12 MMP24OS PLAT MAGED1 UACA SNU13 TMEM47 MYL9 IGFBP4 KIAA1217 SOD3 CD40 IVNS1ABP PFN1 SLC7A2 RTN4 TMEM88 CGN CREB3L2 TRAF3 JUN ZNF462 BACH2 EMC8 PRNP ASAP1 ADK GSTM3 CCNC BZW1 FLRT3 ATP5PD ZYX HMGA2 G0S2 GSPT1 ADM MYEOV HMOX1 PLAC8 MYO1D TMSB10 MRPL46 IMPDH2 SFN NREP LCP1 IL4R MARCHF4 PDLIM7
Column: 13578_2021_541_MOESM2_ESM.xlsx-6vs5-Table_S10_List_of_DEGs_between_cluster_6_and_cluster_5

Paper: PMC7824938 (part 2 of 2)
